Paper: PMC9719825
Source: Rummagene, which extracts columns of genes from supplementary tables. Genes are given as human symbols even where the study used another organism, and not in the table's order.

Column: v1.xml-Table_2-Cytokine_mean_pg_mL_SD_1
Genes (15): ANGPT1, ANGPTL4, CCL1, CCL13, CCL2, CXCL10, CXCL16, EGF, FGF4, HGF, IL6, LIF, MMP9, PECAM1, TIMP1
